Gene lists read by software from the paper's tables and supplementary files (Rummagene). Names were converted to human gene symbols, whatever the organism studied; row order is not kept.

Genes (5): CD19, CD22, CD37, CD79B, TNFRSF8
Column: btt-15-153.nxml--Target
Caption: mAbs derived from the studies on LBCL cited in the manuscript are detailed in **Tables 1**  Efficacy and safety profiles of naked monoclonal antibodies, antibody-drug conjugates and radioimmunoconjugates in LBCLGrade ≥3 AEs (%)CD20CD19CD79BCD22CD30CD37

Paper: PMC8141264
